Paper: PMC8884903 (part 1 of 3)
Gene lists read by software from the paper's tables and supplementary files (Rummagene). Names were converted to human gene symbols, whatever the organism studied; row order is not kept.

Column: jci-132-149473-s124.xlsx-1521_gene_list-Unnamed_1
Caption: Supplemental table 3
Genes (1357): A4GALT, AAK1, AASDH, AASS, ABCA10, ABCA8, ABCB1, ABCC3, ABCD2, ABHD14A, ABHD17B, ABO, ABTB1, ACAA1, ACADL, ACER3, ACKR1, ACOT1, ACOT2, ACSF2, ACSL5, ACTG2, ACTN1, ADA2, ADAM29, ADAM33, ADAM9, ADAMTS8, ADCY1, ADCY2, ADCY4, ADGRB1, ADGRF3, ADGRG5, ADGRG6, ADHFE1, ADIPOQ, ADORA1, ADPRH, ADRA2A, ADRB1, ADRB2, AFAP1L2, AFDN, AFG1L, AGER, AHI1, AIF1, AIF1L, AIFM2, AK5, AK9, AKNA, AKR1B1, AKTIP, ALDH1A2, ALDH2, ALKAL2, ALOX15, ALOX15B, ALOX5, ALX4, AMPD1, AMPH, AMY2A, AMY2B, ANAPC10, ANGPTL5, ANKDD1A, ANKHD1, ANKK1, ANKRD10, ANKRD17, ANKRD35, ANKRD36, ANKRD46, ANKRD53, AP1G1, AP3M1, APBB1IP, APC, APOBEC3D, APOBEC3F, APOBEC3G, APOL3, APOOL, ARAP1, ARCN1, AREG, ARHGAP12, ARHGAP15, ARHGAP25, ARHGAP26, ARHGAP35, ARHGDIG, ARHGEF25, ARID5A, ARL5B, ARL6, ARPP21, ARRDC2, ASAP2, ASB2, ASB9, ASGR1, ASXL3, ATG5, ATL1, ATL3, ATN1, ATP11B, ATP1A2, ATP9B, BACH2, BATF3, BBS5, BCL2L14, BCL9L, BCLAF1, BEGAIN, BEND5, BEST1, BEX4, BHLHE41, BHMT2, BIN3, BIRC3, BIRC6, BMP5, BNC1, BPNT2, BRINP3, BRMS1L, BTBD3, BTBD6, BTG2, BTN3A3, C1QTNF4, C1R, C1RL, C3, CACNA1A, CADM3, CALB1, CALM1, CALML3, CALN1, CAMK2B, CAMSAP1, CAPN3, CARNS1, CASQ1, CAVIN1, CAVIN3, CCDC102A, CCDC13, CCDC136, CCDC146, CCDC17, CCDC66, CCDC69, CCDC8, CCDC85A, CCDC92, CCL19, CCNA1, CCNC, CCND2, CCNL2, CCR10, CCR9, CCSER1, CD160, CD1C, CD248, CD300LB, CD300LG, CD3G, CD40, CD79A, CD8B, CDC14A, CDC27, CDC40, CDC42EP5, CDH12, CDH23, CDH4, CDHR1, CDHR3, CDK15, CDK19, CDK3, CDK8, CDKL1, CDKL3, CDKN1C, CDO1, CDRT4, CEBPD, CEBPZ, CECR2, CELF4, CEP104, CES1, CFAP70, CFP, CHD5, CHD6, CHD9, CHGA, CHGB, CHI3L1, CHKB, CHMP7, CHPT1, CHRNE, CHST9, CHSY1, CHTF8, CHUK, CIDEA, CIDEC, CIITA, CILP, CIMIP2B, CIRBP, CITED1, CKMT2, CLCA4, CLDN11, CLDN18, CLDN19, CLDN5, CLEC12B, CLEC14A, CLEC3B, CLEC9A, CLIC6, CLIP3, CLXN, CMPK1, CMTM4, CNKSR2, CNN1, CNTD1, CNTN2, CNTNAP1, COG6, COG8, COL16A1, COL17A1, COL4A5, COL6A6, COL7A1, COLGALT2, COLQ, COPS4, COQ3, CORO6, COX4I2, COX6B2, CPA1, CPB2, CPQ, CPT1A, CPXM1, CPZ, CRB2, CRIPTO, CS, CSAD, CSF1, CTDSP1, CTNND1, CTRL, CTSO, CTSW, CUBN, CUL3, CUL5, CXADR, CXCL1, CXCL14, CXCL3, CXCL5, CXCL6, CYBRD1, CYGB, CYP11A1, CYP1B1, CYP21A2, CYP24A1, CYP27A1, CYP2D7, CYP4F12, CYP4F22, CYP4F8, CYSLTR2, DACH2, DACT2, DAPL1, DBX2, DCAF12L2, DCHS1, DCUN1D4, DDC, DDX1, DDX19A, DDX3X, DENND2B, DHRS12, DHRS4, DIO3, DIRAS3, DLAT, DLD, DLEC1, DLG4, DLK2, DLL1, DNAH1, DNAH17, DNAJA2, DNAJB1, DNAJB5, DNAJC13, DNAJC3, DNASE1L3, DNM1, DOC2B, DPEP2, DPH3, DPT, DPY19L1, DPY19L4, DPYD, DRC3, DRC5, DSG1, DSG3, DSTN, DSTYK, DTX1, DYNLT5, DZIP1L, ECHDC2, EDN3, EEF1B2, EFEMP2, EGFL8, EGR2, EGR3, EI24, EIF4E3, EIF5, ELN, ELP3, EMILIN3, EML3, EMP3, EMX2, ENDOD1, ENPEP, ENPP6, EPB41L4B, EPB41L5, EPHB6, ERAP2, ERCC6, ERCC8, ERICH1, ERLIN2, ERP44, ERRFI1, ESR2, ETF1, EXOC5, EXOC6B, EXPH5, F10, FABP5, FABP7, FADS3, FAF1, FAM117A, FAM120B, FAM149A, FAM153A, FAM180B, FAM181B, FAM43B, FAT2, FBL, FBLL1, FBLN1, FBLN2, FBLN5, FBXL12, FBXL18, FBXW11, FCER1A, FCGBP, FCGRT, FCHSD1, FCRL2, FCRL5, FERMT2, FGF1, FGF14, FGF19, FGFBP2, FGFRL1, FGR, FHIT, FHL3, FITM1, FKBP1B, FKBP5, FKRP, FLI1, FLT3LG, FMO4, FNDC8, FOXC2, FOXF2, FREM1, FRMD1, FRZB, FST, FSTL3, FUBP3, FXYD2, FXYD6, FXYD7, FYN, FYTTD1, G0S2, GAB3, GABARAPL2, GADD45A, GALK2, GALNT17, GAN, GAS2, GAS7, GATA1, GBP2, GBP4, GBP6, GCSAM, GDF5, GFI1, GFRA2, GGNBP2, GGT5, GGT7, GHITM, GIGYF1, GIMAP1, GIPR, GJA1, GJB1, GLI1, GLI2, GLIPR1, GLIPR2, GLP1R, GMCL1, GMFG, GNAI2, GOLGA8B, GOSR2, GP1BA, GPAT2, GPATCH11, GPIHBP1, GPM6A, GPN3, GPR146, GPR153, GPR162, GPR171, GPR174, GPR180, GPR55, GPRASP1, GPT, GRAP2, GSAP, GSN, GSTK1, GSTM2, GSTM4, GSTM5, GTF2H3, GTF2IRD2B, GTPBP1, GYPC, GYPE, GZMH, HAAO, HACD2, HAND2, HAPLN4, HCAR1, HDC, HEMK1, HEPACAM, HHEX, HIBADH, HIBCH, HIC1, HIGD1B, HINT3, HIPK4, HLA-DMA, HLA-DOB, HMGCLL1, HOOK2, HOXB4, HOXB8, HOXD10, HP, HPGD, HPGDS, HS3ST4, HSD11B1, HSPA12B, HUWE1, HYCC2, HYI, ICA1L, ICAM2, ICAM4, IER2, IFFO1, IFI27L2, IFITM2, IFNAR1, IFNE, IGF1, IGF2R, IGFBP3, IGFBP4, IGFBP6, IGFN1, IGSF1, IGSF10, IGSF21, IKZF1, IL16, IL17B, IL17D, IL18BP, IL18RAP, IL27RA, IL33, INPP5D, INSIG2, INVS, IP6K2, IP6K3, IPO8, IQSEC3, IRF2, IRF4, IRS2, ISCU, ISL1, ITFG1, ITGA10, ITGB1, ITIH3, ITIH4, ITK, ITPK1, ITPRIP, ITPRIPL1, JADE2, JAK2, JAML, JCHAIN, JDP2, JMJD7-PLA2G4B, JRKL, JUNB, JUND, KANK2, KANK3, KANK4, KBTBD7, KCMF1, KCNAB3, KCNB2, KCND3, KCNH3, KCNH4, KCNH8, KCNIP1, KCNIP2, KCNK17, KCNMB1, KCNRG, KHDRBS2, KIAA1755, KIF17, KIF19, KIF5B, KIF7, KLF11, KLF15, KLF2, KLHL27, KLHL29, KLK1, KLK10, KLK13, KLK2, KLRB1, KLRC1, KLRC2, KLRG1, KLRK1, KPNA6, KRT14, KRT17, KRT5, KSR1, KTN1, L1CAM, LAMB1, LAMB2, LAMB3, LAMC2, LAX1, LBH, LDAF1, LEMD3, LEP, LGALS12, LGALS2, LGALS7, LGR6, LILRA3, LIMS2, LMBRD2, LMOD1, LNPK, LOC728392, LRFN5, LRRC34, LRRC4C, LRRC57, LRRC58, LRRN1, LRRN3, LSP1, LSS, LTA4H, LTB4R, LTBP4, LTC4S, LTF, LTN1, LY9, LYL1, LYRM2, LYRM7, LYSMD4, LZTR1, MAFF, MAK, MAL, MAP1LC3A, MAP1LC3B, MAP1LC3B2, MAP1LC3C, MAP2K1, MAP2K6, MAP3K13, MAP3K6, MAP4K3, MARCHF2, MAST3, MATK, MCFD2, MDFIC, MDGA1, MDH1, ME3, MED17, MEGF11, MEGF6, MEI1, MEOX1, METAP2, METTL17, MFAP3L, MFAP4, MFSD1, MIA, MIGA1, MLLT6, MLX, MMADHC, MMGT1, MMP19, MMP21, MMP23B, MMP27, MMP28, MMP7, MMUT, MOB3C, MORC4, MPPE1, MPST, MPV17L, MPZL3, MRGPRF, MRGPRX3, MRPL1, MRPL39, MRTFA, MSANTD4, MSS51, MST1, MT1M, MTM1, MTMR11, MTMR12, MTO1, MTRF1L, MUC12, MUC6, MXRA8, MYBPC1, MYEOV, MYH1, MYL5, MYLK3, MYO16, MYO3A, MYO7B, MYOM3, N4BP2L1, NAA30, NAALADL1, NACAD, NAE1, NAP1L3, NAPSA, NAV1, NCF4, NCKAP1, NCOA2, NDN, NDRG1, NDRG2, NDUFAF4, NDUFS1, NECAB1, NECAP2, NEDD9, NEFM, NEIL2, NEK10, NEXMIF, NFATC1, NFATC3, NFKBIA, NFKBID, NFKBIZ, NGFR, NHEJ1, NIPAL2, NIPAL3, NKAIN2, NKTR, NLRP1, NME5, NME9, NMNAT3, NNAT, NNMT, NOP53, NOS1AP, NPAS4, NPC2, NPPA, NPY1R, NPY5R, NR1H3, NRG1, NRG2, NRXN2, NSA2, NSG1, NSMCE4A, NTF3, NTRK2, NTRK3, NUP153, NUS1, NXPH3, ODAD2, OGDH, OLFML2A, OLFML3, OMG, OPA1, OR2L13, OR52N4, OR7A5, OR7D2, ORC3, ORC4, OSBP, OSBPL7, OSR1, OTOF, OTUD3, OTULINL, OXR1, OXT, P2RX1, P3H2, PABPC5, PAFAH1B1, PAIP2, PAK5, PALLD, PALM, PALMD, PAPLN, PAQR8, PARP15, PARP16, PARP3, PAXBP1, PBX4, PCDH11X, PCDHGA1, PCDHGB1, PCDHGB3, PCOLCE, PCYOX1, PCYT1A, PDCD1LG2, PDCD4, PDCD7, PDGFRL, PDLIM4, PDP1, PDSS2, PDZRN3, PEBP4, PEG10, PELO, PERP, PEX14, PEX3, PFDN5, PGA3, PGRMC2, PHACTR1, PHAX, PHC1, PHF7, PHKB, PHLDB1, PHYHD1, PHYHIP, PHYHIPL, PHYKPL, PI3, PIGR, PIK3CA, PIK3CB, PIK3CD, PIK3R4, PILRB, PIR, PITPNM3, PKDCC, PKHD1, PKHD1L1, PKIG, PLAAT1, PLAC8, PLAC9, PLAT, PLCD1, PLCD3, PLCL1, PLEKHA4, PLEKHG5, PLIN1, PLIN4, PLPP7, PLSCR3, PLXDC1, PM20D1, PML, PNMA2, PNN, PNPLA2, POLG, POLL, POLR1E, POLR1F, POLR2C, POLR3GL, POU2AF1, POU3F1, PPARG, PPM1M, PPP1CB, PPP1R12C, PPP1R3G, PPP2R2B, PPP2R2D, PPP2R5C, PPP3CC, PPP3R1, PPP4R3B, PPP4R4, PRAG1, PRCD, PRDM11, PRDM8, PRELP, PREP, PREPL, PRICKLE4, PRKCB, PROX2, PRPF38B, PRR5, PTCD3, PTCH2, PTGDR, PTGDS, PTGER3, PTN, PTPN11, PTPN3, PTPRT, PZP, QRFPR, R3HCC1, RAB11B, RAB21, RAB5A, RAB5B, RABGAP1, RAET1G, RAI2, RAMP2, RAMP3, RANGRF, RAP1GAP2, RARRES2, RASGEF1A, RASGRP2, RASL12, RASSF1, RASSF10, RB1CC1, RBBP8, RBM18, RBM3, RBM41, RBM5, RBM6, RBP4, RBPMS, RBPMS2, RDH5, REEP2, RGL3, RGMA, RGS12, RGS2, RHOBTB2, RILPL2, RIPK3, RMDN1, RNASE7, RNF122, RNF180, RNF20, ROPN1B, RPAP1, RPF2, RPL10A, RPL13, RPL13A, RPL14, RPL23A, RPL27A, RPL29, RPL3, RPL34, RPL36AL, RPL7L1, RPL9, RPLP0, RPLP2, RPS11, RPS14, RPS17, RPS18, RPS20, RPS23, RPS24, RPS9, RPSA2, RRAD, RRAS, RSPH4A, RSPO1, RSPRY1, RTL8B, RTN1, RTN3, RTN4, S100A4, S100B, SAMD9L, SARM1, SATL1, SAV1, SBDS, SCAF8, SCARB2, SCARF1, SCFD2, SCML4, SCN1B, SCN5A, SCO1, SCRN1, SCUBE2, SDAD1, SDC3, SEC63, SEMA3A, SEMA3B, SEMA3D, SEPTIN7, SERAC1, SERINC5, SERPINB9, SERPINF1, SERPINF2, SERPING1, SERTAD1, SERTAD2, SERTAD4, SETD7, SFRP5, SGCE, SGK3, SH2D3C, SH3BP5, SH3GL3, SHF, SIK1, SIPA1L1, SIRAL2, SLC13A3, SLC16A2, SLC16A8, SLC17A5, SLC22A11, SLC25A28, SLC25A43, SLC25A52, SLC27A1, SLC30A6, SLC38A2, SLC43A1, SLC45A1, SLC47A1, SLC47A2, SLC5A12, SLC5A9, SLC6A3, SLC71A1, SLC7A10, SLC7A3, SLC7A4, SLC8B1, SLCO1A2, SNAP91, SNCAIP, SNX18, SNX3, SNX33, SOCS3, SORBS1, SORBS3, SPAG16, SPAG7, SPAG8, SPATA4, SPN, SRBD1, SRF, SRSF5, SSC5D, SSPN, ST3GAL2, ST8SIA2, ST8SIA6, STAC2, STARD5, STAT4, STAT5A, STAT6, STOX1, STRN, STT3B, STX11, STX1B, STXBP5, SUCLG1, SULT1E1, SV2A, SYBU, SYCE1, SYDE1, SYN2, SYNJ1, SYT6, SYT8, TAB2, TACR1, TAF13, TAF1L, TAF3, TAF9B, TAFA1, TAGLN, TAMALIN, TAPBPL, TARP, TBC1D15, TBC1D23, TBC1D4, TBKBP1, TBP, TCEAL2, TCF7L2, TCN1, TENM1, TENM2, TESC, TEX261, TFAP2E, TFEB, TFPI2, TGFB1I1, TGFB2, TGM5, TINF2, TK2, TLE1, TLN2, TLR10, TM4SF4, TMC3, TMC7, TMEM101, TMEM130, TMEM140, TMEM151B, TMEM156, TMEM17, TMEM176B, TMEM178A, TMEM184C, TMEM185B, TMEM192, TMEM200C, TMEM204, TMEM40, TMEM91, TMEM98, TMPRSS5, TNFAIP2, TNFAIP3, TNFAIP8, TNFRSF11B, TNFRSF13B, TNFRSF14, TNFRSF17, TNFRSF19, TNFRSF1B, TNFRSF25, TNFSF12, TNFSF12-TNFSF13, TNIP1, TNN, TNNT3, TNS2, TOB2, TOGARAM2, TOX, TP53AIP1, TP63, TPK1, TPM2, TPRG1, TPSAB1, TPST2, TPT1, TRAK1, TRANK1, TRAPPC10, TRIM21, TRIM22, TRIM25, TRIM35, TRIM55, TRIM74, TRMT10B, TRPC3, TSHR, TSKS, TSKU, TSLIG3B, TSLP, TSPAN14, TSPAN32, TSPAN7, TSPYL2, TSTD2, TTC23, TTC27, TTC28, TTC29, TTLL10, TUBB2B, TUBB6, TUBE1, TUBGCP4, TUBGCP5, TUBGCP6, TVP23A, TWIST2, TXLNG, UBA7, UBE2D4, UBE2NL, UBE4B, UBR5, UBXN2A, UCP3, UGP2, UGT1A6, UNC50, UPF2, UQCRFS1, URB1, URGCP, USO1, USP12, USP16, USP6NL, USP9X, UTP20, UTP4, VASH1, VENTX, VIM, VPS13B, VPS26C, VPS35, VPS41, VPS53, VPS54, WAC, WDR13, WDR17, WDR49, WDR72, WDR86, WDSUB1, WFIKKN2, WIF1, WIPF1, WLS, WNT1, WNT10A, WNT11, WNT5A, WNT9B, WTIP, WWOX, XCL1, XK, YIPF5, YPEL4, YTHDF3, YWHAG, ZBTB10, ZBTB11, ZBTB21, ZBTB33, ZBTB34, ZBTB47, ZCCHC18, ZCCHC24, ZCCHC3, ZFAND1, ZFC3H1, ZFHX3, ZFP1, ZFP3, ZFP36L1, ZFP36L2, ZFR, ZHX1, ZMYND15, ZNF160, ZNF208, ZNF219, ZNF222, ZNF358, ZNF362, ZNF385B, ZNF394, ZNF449, ZNF521, ZNF548, ZNF562, ZNF575, ZNF589, ZNF599, ZNF648, ZNF674, ZNF683, ZNF732, ZNF750, ZNF778, ZNF813, ZNF831, ZNF853, ZPR1, ZSCAN18, ZSCAN21, ZSCAN25, ZW10, ZYX

Column: jci-132-149473-s124.xlsx-160_gene_list-160_human_homologous_genes_which_were_produced_by_2593_genes_mouse_overlap_with_1521genes_mouse
Caption: Supplemental table 3
Genes (160): AASS, ABCC3, ABCD2, ACER3, ADHFE1, ADORA1, AFAP1L2, ALDH2, ANKRD35, APOOL, ARHGAP25, ARHGAP26, ARHGAP35, ASGR1, ASXL3, ATG5, ATP11B, BRMS1L, C1QTNF4, C1RL, CADM3, CAMSAP1, CAVIN1, CCDC85A, CDRT4, CHD5, CHD6, CHD9, CHPT1, CHSY1, CHTF8, CIDEC, CILP, CIRBP, CLDN18, CLDN5, CLIC6, COL17A1, COL4A5, COX6B2, CPA1, CRIPTO, CTRL, CUL3, CUL5, CXCL3, CYP24A1, DHRS4, DIO3, DLAT, DLEC1, DNASE1L3, DPT, DTX1, ECHDC2, EDN3, EFEMP2, EMP3, ESR2, F10, FABP7, FAM149A, FBLN1, FCRL5, FGR, FRZB, FSTL3, GABARAPL2, GGNBP2, GIGYF1, GMFG, HAPLN4, HEPACAM, ICA1L, IFFO1, IGFN1, IGSF21, ITFG1, ITPRIPL1, KBTBD7, KCNIP1, KRT17, L1CAM, LRRC58, LRRN3, LTBP4, LTC4S, MAK, MAP1LC3B, MDH1, MED17, MMGT1, MMP7, MPPE1, MST1, MTO1, MYOM3, NAE1, NEIL2, NFATC1, NMNAT3, NTF3, ODAD2, OGDH, PALM, PCYOX1, PDGFRL, PDZRN3, PHYHD1, PIR, PLAAT1, PLSCR3, PLXDC1, PNMA2, POLG, PPM1M, PPP4R4, QRFPR, RABGAP1, RARRES2, RBM6, RBPMS, RGS2, RSPRY1, SATL1, SAV1, SCRN1, SERPINF1, SERPING1, SERTAD2, SGK3, SLC16A2, SLC47A1, SNX18, ST8SIA6, STAT6, STX1B, SUCLG1, SYNJ1, TAF3, TFAP2E, TM4SF4, TNFRSF14, TNN, TRAK1, TRANK1, TRIM55, TSLIG3B, TSPAN14, TTC29, TUBGCP5, UTP20, WDR13, WWOX, ZCCHC18, ZCCHC3, ZFC3H1, ZMYND15, ZSCAN21, ZW10

Column: jci-132-149473-s124.xlsx-117_gene_list-Unnamed_1
Caption: Supplemental table 3
Genes (117): AASS, ABCC3, ABCD2, ACER3, ADHFE1, ADORA1, AFAP1L2, ALDH2, APOOL, ARHGAP25, ARHGAP26, ASGR1, ASXL3, ATG5, ATP11B, C1QTNF4, C1RL, CADM3, CCDC85A, CDRT4, CHD5, CHD6, CHSY1, CIDEC, CIRBP, CLDN18, CLDN5, COL17A1, COL4A5, COX6B2, CPA1, CTRL, CUL3, CUL5, CXCL3, CYP24A1, DHRS4, DLAT, DLEC1, DNASE1L3, DPT, DTX1, ECHDC2, EFEMP2, ESR2, F10, FABP7, FAM149A, FCRL5, FRZB, FSTL3, GMFG, HAPLN4, HEPACAM, ICA1L, IGFN1, ITFG1, KBTBD7, KCNIP1, LRRC58, LRRN3, LTBP4, LTC4S, MAK, MDH1, MED17, MPPE1, MST1, MTO1, NEIL2, NFATC1, NMNAT3, NTF3, OGDH, PALM, PCYOX1, PDGFRL, PLAAT1, PLSCR3, PLXDC1, PNMA2, POLG, PPM1M, PPP4R4, QRFPR, RARRES2, RBPMS, RGS2, RSPRY1, SATL1, SAV1, SCRN1, SERPINF1, SERPING1, SGK3, SLC16A2, SLC47A1, SNX18, ST8SIA6, STAT6, SYNJ1, TAF3, TFAP2E, TM4SF4, TNFRSF14, TRAK1, TRANK1, TRIM55, TSLIG3B, TSPAN14, TUBGCP5, UTP20, WWOX, ZCCHC18, ZFC3H1, ZMYND15, ZW10

Column: jci-132-149473-s127.xlsx-Input_immune_genes-Immune_genes_extract_from_GO_0002250_pathway
Caption: Supplemental table 6
Genes (417): ADA, ADAM17, ADCY7, ADGRE1, AGER, AICDA, AIRE, ALCAM, ALOX15, ANXA1, APCS, APLF, ARG1, ARG2, ATAD5, B2M, BATF, BCL10, BCL3, BCL6, BMX, BTK, BTLA, BTN3A1, BTN3A2, BTN3A3, BTNL8, C1QA, C1QB, C1QBP, C1QC, C1R, C1RL, C1S, C2, C3, C4A, C4B, C4BPA, C4BPB, C5, C6, C7, C8A, C8B, C8G, C9, CAMK4, CCL19, CCR2, CCR6, CD160, CD19, CD1A, CD1B, CD1C, CD1D, CD1E, CD209, CD226, CD244, CD247, CD27, CD274, CD28, CD3D, CD3E, CD3G, CD4, CD40, CD40LG, CD46, CD48, CD55, CD6, CD7, CD70, CD74, CD79A, CD79B, CD80, CD81, CD84, CD86, CD8A, CD8B, CD8B2, CEACAM1, CFI, CLC, CLCF1, CLEC10A, CLEC4A, CLEC4C, CLEC4D, CLEC4G, CLEC4M, CLEC6A, CLU, CR1, CR2, CRACR2A, CRP, CSK, CTLA4, CTSC, CTSH, CTSL, CTSS, CXCL13, CYRIB, DBNL, DCLRE1C, DENND1B, DLG1, DUSP10, DUSP22, EBI3, EIF2AK4, EMP2, EOMES, ERAP1, ERAP2, ERCC1, EXO1, EXOSC3, EXOSC6, FADD, FBXO38, FCAMR, FCER1G, FCER2, FCGR2B, FCRL4, FGA, FGB, FGL1, FGL2, FOXJ1, FOXP3, FYN, FZD5, GAPT, GATA3, GCNT3, GFUS, GNL1, GPR183, GZMM, HAVCR2, HFE, HLA-A, HLA-B, HLA-C, HLA-DMA, HLA-DMB, HLA-DOA, HLA-DOB, HLA-DPA1, HLA-DPB1, HLA-DQA1, HLA-DQA2, HLA-DQB1, HLA-DQB2, HLA-DRA, HLA-DRB1, HLA-DRB3, HLA-DRB4, HLA-DRB5, HLA-E, HLA-F, HLA-G, HLX, HMGB1, HMHB1, HPRT1, HPX, HRAS, HSPD1, ICAM1, ICOSLG, IFNA1, IFNA10, IFNA13, IFNA14, IFNA16, IFNA17, IFNA2, IFNA21, IFNA4, IFNA5, IFNA6, IFNA7, IFNA8, IFNB1, IFNE, IFNG, IFNK, IFNW1, IGL, IGLL1, IGLL5, IL10, IL12A, IL12B, IL12RB1, IL13RA2, IL18, IL18BP, IL18R1, IL18RAP, IL1B, IL1R1, IL2, IL20RB, IL23A, IL23R, IL27, IL27RA, IL33, IL33R, IL4, IL40, IL4R, IL6, IL6R, IL6ST, IL7R, INPP5D, IRF1, IRF4, IRF7, ITK, JAG1, JAK2, JAK3, JAM3, JCHAIN, KDELR1, KLHL6, KLRC4-KLRK1, KLRK1, LAG3, LAIR1, LAMP3, LAT, LAT2, LAX1, LEF1, LIG4, LILRA1, LILRA3, LILRA6, LILRB1, LILRB2, LILRB3, LILRB4, LILRB5, LIME1, LOC102723407, LOC102724971, LOXL3, LTA, LY9, LYN, MAD2L2, MALT1, MAP3K7, MARCHF8, MASP2, MBL2, MCOLN1, MCOLN2, MEF2C, MICA, MICB, MLH1, MSH2, MSH6, MTOR, MYO1G, NBN, NCOR2, NECTIN2, NFKB2, NFKBID, NFKBIZ, NLRP10, NLRP3, NSD2, ORAI1, OTUB1, OTUD7B, P2RX7, PAG1, PARP3, PAXIP1, PDCD1, PDCD1LG2, PIK3CD, PIK3CG, PKN1, POU2F2, PPP3CB, PRDM1, PRF1, PRKCB, PRKCD, PRKCQ, PRKCZ, PRKD2, PRR7, PTK2B, PTPN6, PTPRC, PVR, PYCARD, RAB27A, RAET1E, RAET1G, RAET1L, RAG1, RC3H1, RC3H2, RELB, RFTN1, RIF1, RIPK2, RIPK3, RNF125, RNF168, RNF19B, RNF8, RORA, RORC, RSAD2, SAMSN1, SASH3, SCART1, SEMA4A, SERPING1, SH2D1A, SH2D1B, SHLD1, SHLD2, SHLD3, SIGLEC10, SIRT1, SIT1, SKAP1, SLA2, SLAMF1, SLAMF6, SLAMF7, SLC11A1, SMAD7, SOCS5, SPN, STAT3, STAT6, STX7, SUPT6H, SUSD4, SWAP70, SYK, TAP1, TAP2, TARM1, TBX21, TCIRG1, TEC, TFE3, TFEB, TFRC, TGFB1, THEMIS, THOC1, TLR4, TLR8, TMEM98, TNF, TNFAIP3, TNFRSF11A, TNFRSF13B, TNFRSF13C, TNFRSF14, TNFRSF17, TNFRSF1B, TNFRSF21, TNFSF13, TNFSF13B, TNFSF18, TNFSF4, TP53BP1, TRAF2, TRAF6, TRAT1, TREX1, TRIM27, TRPM4, TSC1, TXK, ULBP1, ULBP2, ULBP3, UNC13D, UNC93B1, UNG, VTCN1, WAS, XCL1, ZAP70, ZBTB1, ZBTB7B, ZC3H12A, ZNF683, ZP3

Column: jci-132-149473-s127.xlsx-Input_PS_related_genes-Immune_PS_related_genes
Caption: Supplemental table 6
Genes (68): ABCA1, ABCA7, ABHD12, ABHD16A, ADGRB1, ANXA9, APPL1, APPL2, ASAP1, ATP11A, ATP11B, ATP11C, AXL, CAVIN2, CD300A, CD300LF, CPNE1, CPNE6, FCHO2, GAS6, GRAMD1B, GSDMD, HMGB1, HSPA8, JPH2, LPCAT3, LPCAT4, MARK1, MBOAT1, MFGE8, MME, OSBPL10, OSBPL5, OSBPL8, PLA1A, PLA2G10, PLA2G12A, PLA2G1B, PLA2G2A, PLA2G2D, PLA2G2E, PLA2G2F, PLA2G4A, PLA2G4B, PLA2G4D, PLA2G4E, PLA2G4F, PLA2G5, PLAAT3, PLEKHN1, PLSCR1, PTDSS1, PTDSS2, RASGRP1, RPE65, RS1, SCARB1, SCARB2, SCIN, SERINC1, SERINC2, SERINC3, SERINC5, SLC27A1, SYTL2, THBS1, TLN1, TRIM72

Column: jci-132-149473-s127.xlsx-Differentially_expressed_genes-All_the_differentially_expressed_genes_after_compared_BRCA_mutant_and_non-BRCA1_tissue
Caption: Supplemental table 6
Genes (594): A2ML1, AADAT, ABCA5, ABCA8, ABCC11, ABCC8, ACKR1, ACOD1, ACOT4, ACOX2, ACTL6B, ADAMTS13, ADAMTS15, ADAMTS20, ADAMTS8, ADAT2, ADCYAP1, ADCYAP1R1, ADGRB2, ADH6, AGBL3, AGER, AIM2, ALX3, AMER1, ANKFN1, ANKRD23, ANKRD30A, ANKRD34A, AP1M2, APLNR, APOA5, APOD, AQP1, AR, ARF1, ARGLU1, ARSF, ASB5, ASCL3, ASXL3, ATAD2, ATAD2B, ATOH1, ATP11A, ATP11B, ATP8A2, AVP, AZGP1, BCAM, BCL2L14, BEST1, BMX, BRCA1, BRINP1, BTC, C14orf180, C16orf89, C1QTNF2, C1orf116, C20orf141, C20orf96, C2orf92, C8G, C9orf72, CA1, CABCOCO1, CACNA1S, CACNG4, CAMK2N1, CARD10, CASKIN1, CATSPERE, CAVIN4, CBLN1, CCDC117, CCDC134, CCDC14, CCDC18, CCDC190, CCDC80, CCL21, CCL22, CCL27, CCL28, CCNE2, CCNL1, CCNL2, CCR9, CD1C, CDC42EP2, CDC6, CDCA7, CDKL2, CDRT15, CDSN, CENPK, CHCT1, CHIA, CHRNA5, CHST13, CIMAP1C, CIP2A, CITED1, CKAP2L, CLDN11, CLDN8, CLEC7A, CLIP4, CLK1, CLK4, CLSTN2, CLVS2, CMA1, CNBD1, CNN1, CNTN5, CNTNAP3, CNTRL, COL14A1, COL19A1, COL22A1, COL24A1, COL27A1, COL9A1, CORO2B, CPA3, CPE, CPLX1, CRACR2B, CREBZF, CRIP1, CRIP2, CRYAA, CRYGN, CRYGS, CRYM, CTLA4, CTSG, CTXN3, CUX2, CX3CR1, CXCL2, CXCL3, CYB5A, CYP1B1, CYP4F8, CYP4Z1, DALRD3, DAZL, DCAF4L1, DCUN1D1, DDX43, DEFA5, DEFB119, DEGS2, DGKB, DIPK1B, DLK1, DMKN, DMRT2, DMTF1, DMXL2, DNAAF3, DNAJB7, DNALI1, DPP10, DTX1, DUSP4, DYDC1, ECRG4, ECT2, EDN3, EFCAB12, EFHD1, EFNB3, EGR1, EIF3C, ELAPOR1, ENPP1, ENTPD2, EPHA3, EPHA6, EPHA8, EREG, ERICH3, ERMN, ESAM, ESCO2, ETNK2, F12, F9, FAM124B, FAM170B, FAM234B, FANCL, FASN, FBXL16, FBXO39, FBXO43, FCMR, FEZF2, FGF10, FMOD, FOXD1, FOXE1, FOXP2, FREM1, FSHB, FUBP1, FXYD1, FXYD5, FZD6, GALNT16, GARIN3, GCG, GCNA, GFRA2, GGT6, GH1, GLS, GNMT, GNRH1, GOLGA8N, GPA33, GPC3, GPR19, GPR26, GRIN3A, GRPR, GSAP, GSDMB, GSTM3, GSTM4, GSTO2, H1-6, HAAO, HAPLN4, HBB, HBM, HK3, HMGB3, HNRNPU, HOXA2, HPX, HSD17B3, HSH2D, HSPA6, HSPB6, HTR2C, HYAL3, ICOS, IDO2, IFI44, IFITM2, IFNA17, IFRD1, IFT80, IGF1, IGSF21, IL18RAP, IL36RN, INTS6L, IRAK3, ISM1, JRKL, KANSL1L, KCNA1, KCNE1, KCNJ11, KCNJ16, KCNMB3, KDM4B, KHDC4, KIF1A, KIF23, KIF25, KIF26A, KIF5C, KLKB1, KRTAP19-3, KRTAP4-2, KSR2, L3MBTL1, LAMP5, LCE2B, LECT2, LKAAEAR1, LMNB1, LRRC32, LRRC39, LRRC55, LRRC69, LRTM3, LTC4S, LUC7L3, LUZP4, LYG1, LYPD6, LYVE1, MACC1, MAEL, MAJIN, MAMDC2, MAP3K8, MAPT, MATCAP1, MBD3L2, MBTD1, MDFI, MEOX2, METRN, MEX3B, MFAP4, MGAM, MLPH, MMP12, MMP17, MMRN1, MPND, MROH2A, MROH9, MSS51, MST1, MTBP, MTCP1, MUCL1, MXD3, MYBPC2, MYH11, MYSM1, MYT1L, NAV3, NCEH1, NDNF, NDP, NEUROG1, NFIA, NFIC, NHERF2, NLRC5, NLRP11, NOL4, NOSTRIN, NOVA1, NPAS4, NPDC1, NPPB, NPTX1, NR2E3, NR4A1, NR4A2, NR4A3, NR6A1, NRXN2, NSUN6, NTN4, NUF2, NUP62CL, OGN, OGT, OPRD1, OPRPN, OR10A5, OR10H1, OR2J2, OSGIN1, P2RY2, P3H3, PABIR2, PABPC1L, PALM3, PARP15, PBOV1, PCDHB16, PCDHB6, PCDHGC5, PCSK2, PDCD1LG2, PDE7B, PDGFRL, PEG10, PGGHG, PGR, PHYHD1, PHYHIP, PIANP, PIERCE1, PIGA, PIWIL4, PLA2G1B, PLA2G2C, PLA2G5, PLAC9, PLCXD2, PLEKHG7, PLGLB2, PLPPR3, PM20D2, PNPLA4, PNPLA5, POLQ, POU1F1, POU2AF2, POU3F2, PPFIA4, PPL, PPP1R14C, PPP1R1B, PRAME, PRND, PRPF39, PRSS50, PSG6, PTBP2, PTGDS, PTGER1, PTHLH, PTN, PTPRN2, PTX3, RAB25, RAB38, RAD51AP1, RAMP2, RAMP3, RBL1, RCN2, REEP1, REEP6, REG3G, RELN, REXO1, RFC4, RGS4, RGS8, RGS9, RNF208, RNF39, ROBO2, RSKR, RSPH1, RSPO1, RTP4, S100A5, SCAI, SCAMP4, SCGB1D2, SCGB2A2, SCGB3A1, SCML1, SCN2A, SCN4B, SCNN1A, SCUBE2, SEC14L2, SEC31B, SEMG1, SERP2, SERPINA5, SH2D1B, SHISA2, SIDT1, SIGLEC15, SIGLEC9, SIRT4, SIX6, SLC17A3, SLC25A27, SLC25A37, SLC25A53, SLC26A3, SLC28A3, SLC38A4, SLC44A4, SLC45A1, SLC49A3, SLC4A7, SLC52A3, SLC5A12, SLC5A4, SLC6A16, SLC7A14, SLCO1A2, SLITRK6, SMC1B, SMC4, SNRNP48, SNRPN, SORBS2, SOWAHA, SOX18, SPACA1, SPATA18, SPDEF, SPESP1, SPIN2A, SPINK1, SPMIP2, SPRED2, SS18L1, ST8SIA3, STARD13, STARD4, STK31, STK32B, SUSD2, SVEP1, SYDE2, SYNGR4, SYT7, TACR1, TAF15, TAF1D, TAF1L, TAP2, TDRD6, TDRD9, TDRP, TECTB, TEKT3, TFAP2B, TGFB3, THBS4, THSD7B, TICRR, TIMP1, TLL1, TMC5, TMCC2, TMEM121, TMEM225B, TMEM229B, TMEM270, TMEM45B, TMEM63C, TNFRSF11B, TPPP3, TPSAB1, TPSB2, TPSG1, TRABD2B, TRHDE, TRIM9, TRMT11, TRPC4, TSHZ2, TSKS, TSSK2, TTC12, TTC14, TTC32, TTC36, TUBB1, TUBE1, TXNDC8, UGT2B4, UGT3A1, UPF3B, UTS2, VIPR1, VMP1, VTCN1, VWA3A, WDR25, WFDC1, WLS, WNK3, ZBTB16, ZBTB7C, ZDBF2, ZDHHC21, ZFC3H1, ZGRF1, ZMAT1, ZNF157, ZNF215, ZNF251, ZNF280C, ZNF334, ZNF367, ZNF521, ZNF550, ZNF572, ZNF711, ZNF76, ZNF83, ZNF837, ZP2, ZPBP, ZRANB2, ZSCAN1, ZSWIM9, ZYG11A

Column: jci-132-149473-s127.xlsx-MRA_results-MRA_Master_regulator_analysis_analysis_results
Caption: Supplemental table 6
Genes (8): ABHD12, ATP11A, ATP11B, AXL, MBOAT1, MME, OSBPL8, SLC27A1

Column: jci-132-149473-s125.xlsx-Sheet1-Unnamed_0
Caption: Supplemental table 4
Genes (18): ATG5, ATP11B, CADM3, CHD5, CHD6, CLDN18, COX6B2, CPA1, DTX1, ICA1L, LTBP4, MST1, NFATC1, SATL1, SCRN1, TRIM55, WWOX, ZCCHC18

Column: jci-132-149473-s125.xlsx-Sheet1-Unnamed_4
Caption: Supplemental table 4
Genes (20): AASS, ATP11B, C1RL, CHD6, CLDN18, COX6B2, CPA1, DTX1, HEPACAM, ICA1L, LRRN3, LTBP4, MST1, NFATC1, RARRES2, SLC16A2, TRIM55, TUBGCP5, WWOX, ZW10

Column: jci-132-149473-s125.xlsx-Sheet1-Unnamed_8
Caption: Supplemental table 4
Genes (19): APOOL, ASGR1, ATP11B, CCDC85A, CDRT4, COL17A1, CUL5, DPT, DTX1, ECHDC2, FAM149A, ICA1L, MST1, NTF3, PLAAT1, SERPINF1, SYNJ1, TM4SF4, UTP20

Column: jci-132-149473-s125.xlsx-Sheet1-Unnamed_12
Caption: Supplemental table 4
Genes (20): ASXL3, ATP11B, CLDN18, COX6B2, CUL5, DTX1, FAM149A, HEPACAM, LTC4S, MST1, NFATC1, RSPRY1, SATL1, SERPINF1, SGK3, SLC16A2, TRIM55, TSLIG3B, TUBGCP5, WWOX

Column: jci-132-149473-s125.xlsx-Sheet1-Unnamed_16
Caption: Supplemental table 4
Genes (18): ABCD2, ADORA1, ASGR1, ASXL3, ATP11B, CCDC85A, CLDN18, COX6B2, CPA1, HEPACAM, ICA1L, LTBP4, MAK, NEIL2, NFATC1, PALM, TNFRSF14, TRIM55
